Source: Rummagene, which extracts columns of genes from supplementary tables. Genes are given as human symbols even where the study used another organism, and not in the table's order.

Genes (138): AKT1 ALDH2 ALK APC ARID1A ARID1B ARID2 ATM ATR AXL B2M BCL10 BCL11B BCL2 BCL6 BCOR BCORL1 BIRC3 BRAF BTG2 BTK CARD11 CCND1 CCND2 CCND3 CD274 CD58 CD70 CD79A CD79B CD83 CDKN1B CDKN2A CDKN2B CIITA CREBBP CTLA4 CTNNB1 CXCR4 CYLD DDX3X DNMT3A DPYD DTX1 EGFR EP300 ERBB4 ERCC1 EZH2 FAS FAT1 FBXO11 FBXW7 FGFR4 FOXO1 GATA1 GATA2 GNA13 ID3 IGLL5 IKZF1 INPP5D IRF4 JAK1 JAK2 JAK3 KDM6A KDR KIT KLHL6 KMT2A KMT2C KMT2D KRAS LYN MALT1 MAP2K1 MAP3K14 MDM2 MED12 MEF2B MGA MTOR MYC MYD88 NF1 NFKB1 NFKB2 NFKBIA NFKBIE NOTCH1 NOTCH2 NRAS NSD2 PAX5 PDCD1LG2 PIK3CA PIK3CD PIK3R1 PIM1 PLCG2 PMS1 PRDM1 PTEN PTPN6 PTPRD RB1 RHOA ROS1 SETD2 SF3B1 SGK1 SMARCA4 SMC1A SOCS1 SPEN SRSF2 STAG2 STAT3 STAT6 SYK TBL1XR1 TCF3 TET2 TNFAIP3 TNFRSF11A TNFRSF14 TOP1 TOP2A TP53 TP63 TP73 TRAF2 TRAF3 TRAF5 VEGFA WT1 XPO1
Column: Table_2.xlsx-Sheet1-Unnamed_8
Caption: information was collected from the clinical center. All these gene abnormalities are listed in **Table S2**  Click here for additional data file

Genes (120): AKT1 AKT2 ALK APC ARID1A ARID1B ARID2 ATM ATR B2M BCL10 BCL2 BCL6 BCOR BCORL1 BIRC3 BRAF BTK CALR CARD11 CCND1 CCND2 CCND3 CD274 CD58 CD70 CD79A CD79B CD83 CDKN1B CDKN2A CDKN2B CDKN2C CIITA CREBBP CTLA4 CTNNB1 CXCR4 CYLD DDX3X DNMT3A DTX1 EP300 ERBB4 EZH2 FAS FAT1 FBXO11 FBXW7 FOXO1 GNA13 HRAS ID3 IKZF1 IRF4 JAK1 JAK2 JAK3 KDM6A KDR KIT KLHL6 KMT2A KMT2C KMT2D KRAS LYN MALT1 MAP2K1 MAP3K14 MDM2 MED12 MEF2B MTOR MYC MYD88 NF1 NFKB1 NFKB2 NFKBIA NFKBIE NOTCH1 NOTCH2 NRAS NSD2 PAX5 PDCD1LG2 PIK3CA PIK3CD PIK3R1 PIM1 PLCG2 POT1 PRDM1 PTEN PTPN6 PTPRD RB1 ROS1 SETD2 SF3B1 SGK1 SMARCA4 SOCS1 SPEN STAT3 STAT6 SYK TBL1XR1 TCF3 TET2 TNFAIP3 TNFRSF14 TP53 TP63 TP73 TRAF2 TRAF3 TRAF5 XPO1
Column: Table_1.xlsx-Sheet1-Unnamed_1
Caption: splicing sites (3, 4). All these 121 genes are recorded in Figure 1 and **Table S1**  Click here for additional data file

Paper: PMC10299728
